Paper: PMC11682414
Source: Rummagene, which extracts columns of genes from supplementary tables. Genes are given as human symbols even where the study used another organism, and not in the table's order.

Column: 41598_2024_83019_MOESM1_ESM.pdf-1-Outcome
Genes (41): ADA, ARTN, AXIN1, CASP8, CCL11, CCL19, CCL20, CCL23, CCL25, CCL28, CCL4, CD40LG, CD5, CD6, CDCP1, CSF1, CST5, CX3CL1, CXCL1, CXCL10, CXCL11, CXCL5, CXCL6, CXCL9, DNER, FGF19, FGF21, FGF23, FGF5, FLT3LG, GDNF, HGF, IFNG, IL10, IL10RA, IL10RB, IL12B, IL13, IL15RA, IL17A, S100A12

Column: 41598_2024_83019_MOESM1_ESM.pdf-2-IL17C
Genes (38): CCL13, CCL2, CCL7, CCL8, CD274, IL18, IL18R1, IL1A, IL2, IL20, IL20RA, IL22RA1, IL24, IL2RB, IL33, IL4, IL5, IL6, IL7, KITLG, LIF, LIFR, MMP10, NRTN, NTF3, OSM, SIRT2, SLAMF1, STAMBP, SULT1A1, TNF, TNFRSF11B, TNFRSF9, TNFSF10, TNFSF11, TNFSF12, TNFSF14, TSLP

Column: 41598_2024_83019_MOESM1_ESM.pdf-4-Exposure
Genes (8): CCZ1, CCZ1B, MAPK10, MFN1, MFN2, MUL1, RAB7B, TOMM7
